Source: Rummagene, which extracts columns of genes from supplementary tables. Genes are given as human symbols even where the study used another organism, and not in the table's order.

Genes (13): ACAT2 DHCR7 FDFT1 FDPS HMGCR HMGCS1 IDI1 LDLR MSMO1 MVD MVK SQLE SREBF2
Column: v1.xml-Table_1-gene_ID

Paper: PMC12750713
